Paper: PMC10209200
Source: Rummagene, which extracts columns of genes from supplementary tables. Genes are given as human symbols even where the study used another organism, and not in the table's order.

Column: 41598_2023_35288_MOESM1_ESM.xlsx-Table_S5-Unnamed_2
Caption: patients at the TNM II stage according to the condition of tumor development (Table **S1**)  Supplementary Tables
Genes (644): DCTN4, HYCC1, NPTX1, RNF139, VANGL2, PIK3CA, CEP97, RAB27A, EFCAB11, PDE4A, TMEM64, NR5A2, UHRF2, SMURF2, PSMD11, TFAM, LRP6, LEPROTL1, PLCXD2, RIMBP2, PEA15, CLDN12, SETD9, SOX8, POGK, FASLG, COL13A1, PLEKHH2, DENR, FAM20A, ZDHHC21, MFAP3L, PURB, ARHGAP32, ACOT13, XYLT1, UBN2, DAGLA, ZFPM2, ELAVL4, MAP7D3, RBM12, MRPL34, SATB2, CELF2, TMED7, RNF138, DTNA, PCDHA3, REPS2, MANEA, CTCFL, FGF11, TNRC6B, SEL1L, ZDHHC16, PREPL, DCP2, DNALI1, PPME1, DNAH2, GPATCH2L, ABR, CCDC186, CPD, RBMS1, LRRC15, ATXN1, DGKH, SYT15, AGPS, RPS6KA6, ETS1, HCN3, SLC33A1, SLC7A14, ATP2B2, ATP10B, RFX3, XPOT, ZNF644, PTDSS1, MXD1, CAPRIN1, MBNL1, SYT1, SLAIN2, POLL, EPM2A, TMPRSS2, NOVA1, SPTLC2, SKA1, ELAC1, FRS2, ACVR2A, SLC25A34, FRMD3, ABL2, TAF9B, MIER3, ZNF704, LPP, CCDC121, PAN3, ADAM18, PHF14, HAPSTR1, BCL6, MMD, CSRNP2, PRICKLE2, AP4E1, INO80D, PIK3C2G, BACH1, SERTAD2, ORC4, NLGN2, LPGAT1, NRIP2, OAZ2, RRAGC, MTCL2, PTPN20, EGR3, EIF5, DNAAF9, FOXP1, CERS2, EDEM1, UBE2Q2, HIP1, ZFC3H1, MMP15, AQP1, SHISA7, KDM7A, SRSF11, FER, PCDHA6, TRAF6, PAFAH1B1, ANK2, SCAPER, QKI, HDAC7, HYCC2, NBEA, PHF20L1, MAP7D2, EDEM3, GRB2, TMEM184C, AASDH, AGK, FGF9, XPO4, AGO4, KCNAB2, A1CF, ATF7, MGAT4A, PHC3, PRP4K, ZNF451, KIAA1217, GALNTL6, CLIC4, PRTG, METTL8, PARP14, FGD6, UBE2K, NFAT5, CYBRD1, ADGRF5, GLCE, NME4, LYSMD2, SLC25A30, IGF2BP3, MICAL2, C8orf58, NOL4L, FARP1, LCOR, CPEB1, TTYH3, SMURF1, BACH2, ZNF618, MAP2, ARHGAP28, ABCC5, BICD2, RAP1GDS1, ELMO1, RTKN2, HNF1B, PPM1F, NR3C1, SAMD4A, FOXO3, NCEH1, NAA15, PHKA1, MAP3K4, SUV39H2, FRMD6, ZNF747, PHLPP1, USP31, ROCK2, VCF1, VPS53, GPAM, STXBP1, TRIAP1, SLC4A4, GAS7, PLCB1, PIK3R3, SMARCD1, KPNA4, DTX4, CYP20A1, FZD3, GRIN2B, DUSP10, FOXO1, NEDD4L, TMEM74, LRRC28, EEF2K, NRAS, FAM107A, ZKSCAN8, FSTL5, RMND5A, FOXF2, OPA3, DENND6A, PKD2, ZFHX4, ZEB1, SLC2A14, MYCBP, GJC1, WNK3, XPNPEP3, PRKAA1, IGF2BP1, NCALD, CLOCK, BCR, TRIM9, ARPP19, PLAG1, NOX4, CREB3L2, ASAP1, SAP30L, ADAM22, TFB1M, PIK3R1, UBXN7, TRUB1, TRPC4AP, EPHA4, ZNF24, NFIB, RNF20, B3GNT7, SH3KBP1, CLCN3, AGO1, RBMS2, ZFP36, CAMK2N1, CANX, STC1, TBC1D25, AIG1, BAG1, ARHGEF39, USP12, VAX1, ACER3, GID4, XKR4, AQP2, N4BP1, PRNP, TOM1L2, MAP3K13, ZFAND5, BLTP3A, PTPN4, SOCS6, PPP1R3B, ELMOD1, CBX5, FAM120AOS, AAK1, CHORDC1, WDR20, THRB, RNLS, CADM2, DVL1, RASSF8, PRLR, GPM6A, CNTFR, SEMA4D, TMEM50B, EYA3, BID, WASL, TNFSF14, PPARGC1B, TRIM67, GNPDA2, EGLN1, WWTR1, SOX5, KIAA1958, UAP1, CNOT6L, LMTK2, GCNT1, ADAMTS15, SRGAP1, SPINK9, RNF217, GRIN1, CDK13, SBF2, SLK, MTMR6, JAZF1, UBP1, GATAD2B, ATXN3, PCGF5, SH3BGRL, PRRX1, SMPD3, CUL5, L3MBTL3, PDE7B, NADK2, SHANK2, FNDC5, CDYL2, FANCA, ADGRL4, MASP1, DCUN1D1, ALCAM, SMIM17, BMP8A, RTN4, PHKA2, CNTN1, BRPF3, ACSL6, TBC1D2B, CAMTA1, SLC4A7, CDK5R1, YOD1, TGIF2, GDAP2, TBR1, MED14, ANGPTL1, CD300E, CLCN4, CDC14A, CNPY1, NME6, SLC39A9, CREBRF, ANGEL2, GIT2, ERGIC1, ARID2, HEG1, PDE4D, LUC7L3, KIF2A, TRPS1, GNAO1, UBE2H, PCDHA13, AKAP6, LAMC1, SH2D4B, FOXN2, DMD, NRK, TMEM170B, NKAIN2, FAM76A, CD59, CNTN2, KCNA2, CLSPN, PRKACB, AGAP1, CBFA2T3, EBF1, KCNIP2, RPL22, SPTY2D1, AJAP1, STK24, FMN1, AKAP10, IGF1R, SLC24A2, CCNG1, ALDH1A1, VAT1, E2F2, KCNN3, ZBTB34, PLCB4, CMIP, PRKG1, ZCCHC2, DENND5B, RASGRP1, NR4A3, PCGF3, FZD10, NCOA4, TP63, RECK, CAV1, BNC1, THBS1, SESN3, NKX3-1, FRMD5, SREK1IP1, ASXL2, BAG4, RBL1, HYDIN, ITGA1, IGF2, ZNF697, DRC8, PABIR1, NR6A1, WDR82, CLDN2, TMEM59, RALB, ACTA1, UBE2W, AQP9, TMEM184B, STK38L, PRKAR1A, KRABD2, NXPE3, ERCC6L2, GPC1, SOX6, HOOK3, NRG1, DOCK6, TM4SF18, PBX3, NR2C2, CKAP2L, RNF38, MAFG, PAN2, TPD52, SLC35A1, NIPAL2, DGCR8, FUT9, LRRFIP1, GOLPH3, ERG, NUDT15, PSEN2, DAAM1, FCGR1A, CLCN6, PCDH8, RBM47, TMEM108, AGFG1, TMOD2, GXYLT1, DNAJC16, PDE3A, MECP2, ZZZ3, IDI2, CACNA1E, GBP5, NUAK2, FCHO2, CD8A, TAF15, GPR26, BTBD7, CPA4, PLEKHA8, TSN, PPP2R3A, UHMK1, KCNC2, FEM1B, ADGRB2, DDHD1, B3GALNT1, NAV1, CLCN5, MORF4L1, PARP8, DKK2, STRBP, NUFIP2, TSC22D1, CPM, LRRC7, DCUN1D3, AHCYL2, WDR47, FOXJ3, PPP2CB, CCDC141, IPMK, MYRIP, HEYL, CACNB4, NHSL3, EPCIP, ZNF770, ANKRD44, BHLHE22, OTUD6B, PPP3R1, ZNF326, NOTCH2, CYP4V2, STMN2, MAPK8, ATAT1, KITLG, ONECUT2, C1QTNF7, CHD2, RAB14, GLIS3, CAMKK2, AQP4, PPP1R9A, RAB8B, ELOVL5, GPHN, BNC2, PGR, ACTRT3, KCNK2, HAND1, CERS6, ZCCHC3, SYNJ1, RAB21, MBNL2, EMX2, ATG9A, SOST, IGSF11, NCOA1, SLITRK4, OSGIN2, CDK6, EVI5, SPAST, FBXL17, KCNJ14, OCLN, NSD1, PALLD, RAB2A, OTUD3, PHF6, GMFB, TNPO1, NDUFB5, RORA, DEDD, OSBPL3, NAP1L1, USP2, CUL3, CACNA2D2, BIN3, SORBS2, PPP1R10, TSNAX, FKBP1B, SLC6A15, HIF1AN, RHD, ZNF784, IRGQ, ARK2N, EDN1, GFRA1, TMEFF2, MAP3K1, OLFML2A, MKNK2, CREB3L3, CSMD1, TMEM154, ATP2B4, MVB12B, KCNK3, GJA3, C5orf63, ANKS1A, NEGR1, MFSD6, PTGER3, CDS1, FLT1, ANKRD13C, PRDM16, CLDN16, NTRK2, DMXL1
